Paper: PMC5647162
Source: Rummagene, which extracts columns of genes from supplementary tables. Genes are given as human symbols even where the study used another organism, and not in the table's order.

Column: v1.xml-Table_1-Variables
Genes (49): APC ARID1A ARID2 ASXL1 ATM BAP1 BRAF BRCA2 CCND1 CREBBP CTNNB1 DNMT3A EGFR ERBB2 ERBB4 FAT1 FBXW7 FGF19 FGF3 FGF4 FGF6 FGFR1 GNAS JAK2 KDM6A KRAS LRP1B MCL1 MET MYC NF1 NOTCH1 NOTCH2 NRAS PBRM1 PDCD1LG2 PDGFRA PIK3CA PTCH1 PTEN RB1 RET SETD2 SMAD4 SOX2 STK11 TERT TP53 ZNF217
